Paper: PMC6488202
Gene lists read by software from the paper's tables and supplementary files (Rummagene). Names were converted to human gene symbols, whatever the organism studied; row order is not kept.

Column: CAM4-8-1694-s001.docx-1-Gene
Caption: experiments. Information on these CRC patients is listed in the Supporting information section (Table **S1**)  Click here for additional data file
Genes (10): CDH1, ETS1, FN1, KRAS, MYC, SNAI1, SNAI2, SUZ12, ZEB1, ZEB2
